Paper: PMC8236117 (part 1 of 5)
Gene lists read by software from the paper's tables and supplementary files (Rummagene). Names were converted to human gene symbols, whatever the organism studied; row order is not kept.

Column: CTM2-11-e462-s005.xlsx-Table_S6-Table_S6_The_differentially_expressed_genes_between_the_myeloid_cell_subclusters
Caption: macrophages according to the canonical expression markers (Figures 5B, S4A, and S4B, and Table **S6**)  Supporting Information  Click here for additional data file
Genes (1204): ATP6V1F, HLA-DQB1, IRAK3, SIGLEC10, RPS18, SAMSN1, RNF144B, C2, RPL10, PGAM1, CNTRL, PTGER4, COMMD6, XBP1, RPL23, RPS27L, AOAH, PLA2G7, IFITM2, PSMC2, SIGLEC1, RPL28, OAS2, BIRC3, AQP9, SERP1, UQCR10, REL, TIMP1, PECAM1, APLP2, DLX2, CD53, SLC39A8, SRGN, RPL22, RPS3A, ACAT1, CCDC107, P4HB, PLIN2, ITPRIP, SLC38A6, OXSR1, CSF3R, ABHD12, TBL1XR1, UBE2L6, PHC2, IFI44L, BCL10, AZI2, SNX3, RXRA, MYADM, FAU, LY6E, SERPINA11, ARL6IP5, TSC22D1, CCRL2, CXCL3, CXCL2, MED13L, TMEM70, FOXN3, ANXA11, DCK, NARS1, MGST3, PHLDA1, LGALS9, CST3, CHST15, NDEL1, AKR1A1, SDHB, CTSS, MFSD1, IFITM3, RAB13, NT5C3A, CPD, PRKAG2, HINT1, VMP1, CSRNP1, MEGF9, IL10, HMOX1, DUSP5, SAMD9L, SEC62, LCP2, TUBB, KCTD20, TMEM123, CD14, ACSL3, TREM1, C1orf54, PLEKHO1, PLAC8, EMILIN2, IL13RA1, SUCLG2, LAMP1, TUG1, USP3, PMAIP1, GPSM3, FCHO2, SPI1, PNPLA2, REEP5, SLC29A1, APOL1, MBNL1, RPL13A, NFKBIZ, AKIRIN2, ITGB1, GNAQ, CD300E, SELENOP, CCL18, SPINT2, LGALS3, PFKFB3, BLVRA, FLNA, CDC42SE2, ISG15, TRIM25, PTP4A2, CRTAP, PA2G4, UGCG, ME2, RPS4X, RPL21, FCER1G, DUT, S100A4, IL1A, IRF1, LRP1, ADAMDEC1, PTPRC, HPCAL1, MFSD11, TGM2, SMIM30, CLEC4A, RACK1, RPS23, RFLNB, RNF19B, RAC2, WAS, SSBP3, NUB1, RPS9, NCEH1, HSD17B4, NOP53, S100A8, RPS15, FOSL2, ARHGEF40, NDRG2, LILRA5, MBD4, SEL1L3, PRDX3, CPVL, HSPA1B, B4GALT5, WTAP, ATP1B1, CHKA, MIS18BP1, RPL37, SERPING1, RPLP0, MANF, ATP6V1H, BLOC1S2, QPRT, LST1, WARS1, SARAF, UBASH3B, PTK2B, JPT1, RPL38, CSTB, RGCC, RGS18, RPL18, PELI1, APOL6, PTPN12, GRN, RPL11, EFHD2, HERC5, DEK, YWHAZ, PLP2, STAT3, TRIM69, ABCA1, C1QB, STAT1, APP, CD69, HIF1A, RPS21, GPI, PER1, CLEC7A, EIF3K, RAP2B, LY96, PIM3, PRPF40A, RTCB, VOPP1, RPL30, ATP1B3, HES1, CXCL5, PTMA, ANP32B, LDHB, PABPC1, EEF2, CD36, TLR2, C3AR1, FCER1A, ALDH1A1, CCND3, RBMX, CLTA, RMDN3, RPL31, MRPL34, EVI2B, ODC1, RPL10A, RGS10, TMSB4X, ENO1, HYOU1, CALM2, TRIM14, CCL20, RPL37A, ADPRS, BNIP3L, ADORA3, PLEKHO2, SOD2, GDI2, MAP3K8, CNIH1, CSTA, BHLHE41, PSMA4, SMAP2, FYB1, USF2, LTA4H, TNFRSF10D, EREG, SSB, PTPN1, TOMM7, FMNL2, RNF139, HTRA1, SLC38A7, TCEAL4, RPL34, PLIN3, SDS, GIMAP4, AKAP13, LYN, CD9, TRIM22, PTPN13, MARCKSL1, RASSF5, ETF1, VNN2, TRPM2, CD59, ELMO1, RB1, ITGAM, HAPSTR1, LPCAT2, COMT, RPL14, MGAT4A, CXCL10, CD52, ERP29, RPS7, NR4A2, CTSC, TTYH3, IFI44, HSPA5, LYZ, TNFAIP2, SHFL, SLC11A1, GPR137B, FAM107B, NRARP, GBP1, IRF2BP2, IQGAP1, RPL39, ZEB2, RPL6, CDKN1A, ADGRE2, PSMA3, HLA-DPB1, ACADVL, SCPEP1, TRIB1, GNPDA1, CYFIP1, ETS2, RGS1, G3BP1, STAT6, GK, P4HA1, TSPO, APOBEC3A, PEPD, CCL4, RNF213, ATP13A3, PTGS1, ALDOA, RPL3, PPP1R15A, TPST2, VSIR, SMCHD1, SIPA1L1, HAVCR2, SEC14L1, RAC1, PSAP, IRAK1, PHACTR1, ATP5MF, LMO2, RERE, CTSD, BTF3, C3, HECA, SELL, AHR, TSC22D3, SCD, EEF1B2, MARCO, DNTTIP2, SYNGR2, NIT2, YBX3, HAMP, KIDINS220, CTSZ, RPL32, PSMB9, SDC2, DUSP4, PIM2, DENND5A, NRIP3, TMEM51, CRELD2, CD84, COTL1, SLC31A2, JAML, CLEC10A, CLIP1, TMEM167A, RNASE11, RPS29, MMP19, C1QC, H3-3B, DNASE2, TNFAIP6, RASSF2, HLA-DMB, HMGB1, XAF1, SKAP2, ERN1, PNP, PPM1K, SLC7A7, MS4A6A, OSM, LHFPL2, TLE5, MX2, UCP2, LY86, RNASE1, SLAMF8, NDRG1, NAGK, NACA, KYNU, GNAS, EDNRB, GSTK1, NRP2, IL6R, SMS, TMCO1, GBP5, GNA13, GAPDH, PRCP, RPL19, LDLR, DAD1, RILPL2, MEF2D, SCP2, MDH1, LGALS1, SLC25A37, LGALS3BP, KCNAB2, GLDN, DRAP1, MAF, RPS15A, GLMP, DUSP6, PEA15, RCC2, NUTF2, DAB2, HNRNPA1, CXCL11, CMTM6, SNX2, RPL13, CNDP2, FGD2, BRI3, HEBP2, ANXA1, BCL3, IFI27L2, IFIT1, SERPINA1, HLA-DQA2, BCAP31, RBCK1, TPT1, ERO1A, COMMD3, ANPEP, ALCAM, MCUB, TLR1, LILRA6, CAST, ARHGAP26, SDHD, HSP90AA1, NPM1, CAPN2, GSTO1, MMP14, ELL2, NUPR1, MAP2K1, FTL, FOXO3, NET1, ERRFI1, CPM, OLFML3, CCL2, RNASE6, BEX4, IVNS1ABP, H3-3A, SLFN5, CBR1, HS3ST1, SNAI1, CD180, OGFRL1, CD4, FPR2, RPS8, TUBA1A, ZBTB10, TES, AREG, GSTP1, HLA-C, PDK4, RPL27A, ANXA5, CMTM3, TMED10, LILRB2, STK24, LEPROT, RPL12, ATP6V0E1, PKM, PALD1, CD1C, GTF3C6, PLEKHF2, PAK1, TMED3, CD1E, PRKACB, SP110, CHMP1B, CCL4L2, PCK2, ADM, A2M, CYP1B1, GLUL, RPL7, NR4A3, BIN2, TNFRSF1B, PNPLA8, HK2, TIMP2, SERPINB2, CCL7, IL1RN, RPL24, FCGRT, CHSY1, MCL1, APOE, LYPLA1, CFLAR, ZFP36L2, THOC7, LILRB1, CACYBP, DDX24, MT2A, MAP2K3, PRKCB, CD68, CD93, SP140, CD302, SLA, TMSB10, MCEMP1, ETV3, DNAJA1, STAMBP, ADGRE5, EGR2, MGST2, ATP5IF1, ACP5, RPN2, SECTM1, CARD16, CD74, GPR183, IFI6, EIF1B, CCL21, IL17RA, JMJD1C, BCL2A1, GM2A, ROCK1, BACH1, TREM2, SOD1, EGR1, ATP5MC3, DDX60L, RPLP1, BBX, GPNMB, PPT1, ZBTB43, ADH5, SIGLEC11, SCARB2, PLEK, CHD1, GBP4, S100A6, BHLHE40, CHCHD10, MS4A4A, RPS28, RAB27A, SDF2L1, RPS20, RIPK2, MPEG1, QSOX1, AXL, RPS13, ZC3HAV1, MS4A7, CLEC4E, SH2B3, ALOX5AP, CCR1, SLC1A5, CITED2, PMVK, IGSF6, ISCU, PSME2, ACP2, GLRX, ABCC5, PXN, HLA-A, TMEM86A, SERTAD2, RNF149, CHMP5, HEXIM1, LAIR1, RPL41, CYP27A1, ANXA4, IFIT2, SLC7A5, ITGB2, APOBEC3C, RPLP2, ST3GAL5, CXXC5, TMEM176A, RPL18A, NUCLEOLIN, AP1S2, FGR, HMGN2, SLC8A1, MAPK6, THBD, SLC15A4, PHF20L1, SRSF3, TENT5A, SLC31A1, ATP5PF, IFNGR2, RPL26, SSBP1, EIF2B2, KCTD12, BST1, TFEC, CALM1, TM9SF2, SOCS3, CPPED1, VAMP8, VAT1, THAP2, TIPARP, RPL35, NAP1L1, AIMP2, NAAA, CASP1, STMN1, UBE2D1, TPI1, MGST1, RPL8, RPS12, LILRB3, KMT2E, PTEN, LAP3, ATP6AP1, KCNK6, ACSL1, STK17B, CNIH4, VEGFA, IL1B, EIF3E, AKR1B1, S100A10, HPSE, TRAFD1, SMARCA2, IFI35, VASH1, SLC43A2, ARL5B, CD63, SCAMP2, RPSA, ADAR, GABARAPL1, ATP6V0D1, ZFP36L1, IRS2, CDCP1, AP1B1, NIBAN1, RPL36, RPS11, TLR7, NCOR1, TMEM176B, NR1H3, ZNF655, PLD3, PABPC4, CMPK2, CD44, CALHM6, PEBP1, TOB2, SLC7A8, SEC61G, SLCO2B1, HCAR2, CTSH, NLRP3, CD276, PLTP, NT5E, YWHAG, ADAM28, RASSF3, PDIA3, RPL23A, MRPL18, SYAP1, SOS1, APOC1, IRF8, CCL3, PID1, CIAO2A, LGALS2, GLIPR1, CD99, CALR, RPS2, CD163, YPEL5, ADAP2, FGL2, RPL4, ADAM9, TALDO1, HLA-DPA1, GCA, TMEM273, IL18, PARP14, ARL4C, GAL3ST4, ZFP36, FNDC3B, RSL1D1, SPATS2L, COXFA4L3, SEC11C, UBAP1, B4GALT1, DIAPH1, HACD4, COX6C, PTPRE, RPL9, HLA-DQA1, PRNP, SRRM2, EVI2A, ICAM1, RSAD2, CXCL8, RAB11FIP1, PPIA, GMFG, DNAJB1, PDIA6, LPL, MPP1, TNS1, NADK, INSIG1, STAB1, MYD88, MMP2, RNF130, VDR, CXCR4, AHNAK, OASL, KIAA0930, PPIF, TKT, PARP1, TMBIM1, NEK6, RRAGD, RPL15, GPR34, CSF2RA, SLC25A6, SH3BGRL3, EZR, GUSB, FKBP5, FCN1, RIGI, FTH1, THBS1, NUS1, EIF2AK2, RABGAP1L, HSP90B1, PDE4B, JMY, SERPINB1, GPCPD1, IFI16, LIPA, CREM, HBEGF, CCR5, MX1, S100A12, NAMPT, GNAI3, PLAUR, HNRNPAB, SQOR, ATP5MK, NCF2, RPL29, CSGALNACT2, PLAU, PGD, ALDH2, ANGPTL4, CYP2S1, MXD1, BST2, ATXN1, SERPINB9, APBB1IP, CPEB4, TRIM21, NFKBIA, RPS27, SPRED1, VEGFB, IQGAP2, CNN2, CD48, BCAT1, MTPN, FCGR3A, CTSL, ACOT13, UBE2R2, PGK1, RPL27, FCGR1A, PCGF5, RGS2, BZW1, FPR3, STX11, DTX3L, SHISA5, GAPT, MT-ND4L, STAT2, PLSCR1, MMD, GPX1, MEF2C, SLC1A3, NBN, LPAR6, ARF6, DSE, UBE2J1, YWHAH, KLHDC8B, TGFBI, CAPG, TPP1, CEBPD, VCAN, SCCPDH, CDKN2D, RPS25, SNX10, PNRC1, ATP5F1A, NPL, RPS5, RPS17, MTCH2, CD86, EPSTI1, EIF3H, IDH1, HMGB2, RPL5, NIBAN2, PRDX1, PCOLCE2, MNDA, RPS14, AGTPBP1, CLEC5A, HSP90AB1, SMOX, TAGLN2, SLC38A1, CTSA, PMP22, NAGA, DRAM2, ATP2B1, PSMB8, C9orf72, LGMN, RPL7A, GMPR, MAFF, METTL9, DDX3X, MGLL, DDIT4, MRC1, ZDHHC20, JUN, HLA-DOA, KDM6B, SDC3, MINK1, SLC16A10, RCBTB2, BASP1, OAS1, MARCKS, B2M, IER3, DBI, BAG1, AKAP9, CLIC2, TNFSF13B, CYBB, HLA-DRB1, VSIG4, PNN, EIF1AX, LITAF, SPP1, RPS6KA3, PIK3R5, SLC15A3, ZC3H12A, RYBP, SAT1, RASSF4, SYN1, NUMB, COX6A1, NME1, SLC2A3, EFL1, TMEM50A, TNFSF12, PNPT1, UVRAG, SCAF11, FUCA1, STOM, MAP1LC3B, ARLN, SFT2D2, NASP, RPS24, GLA, TPD52L2, HCAR3, PBX3, PLXDC2, UBE2D3, PPA1, SPCS2, SERPINE1, CKAP4, LCP1, HLA-DRB5, NCOA4, GYPC, AGFG1, CREG1, C1QA, PPP1R15B, HIPK2, HEXB, NUCKS1, GSN, NFE2L2, ATP6V1A, IRF7, IFIH1, USP18, EEF1A1, MSR1, PHACTR4, RPS6, MERTK, CYTIP, LRRFIP1, PIK3IP1, HMGN1, CREBL2, CD55, HLA-DMA, BCL6, FRMD4A, CLU, DKC1, CDC42EP3, ASAH1, PHF11, PARP9, M6PR, ADCY3, S100A9, TSPAN33, ERICH1, RCSD1, EPB41L2, RNASE12, HLA-DRA, PLEKHA2, LYPLAL1, DECR1, TUBA1B, CLEC12A, GNB4, NMI, CALM3, JARID2, SAMD9, PARP12, TXNIP, RNF114, RPS3, FABP5, LAMP2, SMC4, EIF1, IL2RG, SRSF5, ATP6AP2, MESD, SLC11A2, CD81, RPS16, HSPB1, COLGALT1, ANXA2, TAP1, SAMHD1, LARP7, RGS11, ATP5F1B, CELF2, MEF2A, SSH2, FBP1, GALM, CEP170, ATF5, PTGS2, DPYSL2, CHP1, S100A11, RPS27A, HSPA1A, CXCL1, OAS3, COX20, HEXA, EIF4B, PSTPIP2, CTSB, NFIL3, BTG1, ITM2B, TNFSF10, CD82, TUBA1C, PADI2, C5AR1, FRMD4B, SLAMF7, RPL35A, PML, RPS19, JOSD1, SPINT1, ID3, BCL2L11, ACKR3, XRN2, NFATC2IP, LYSMD2, LILRB4, ELF1, SLC25A5, RUNX3, SEC13, WSB1, C19orf38, MAP4K4, GRB2, GSAP, PILRA, LDHA, CNP, TET2, SH3BP5, TRMT112, LMNA, PPP1CB, HNMT, IFIT3, GBP2, TNFAIP3, EAF1, GLS, MIDN, SCIMP, HMGA1, FPR1, HCK, OLFML2B, NFKB1, FCGR2B, RNASE2, DNMT1, PLBD1, TINF2, EPB41L3, GAS7, NDUFB6, CYLD, NPC2, CALU, CCL3L3, OSBPL1A, CEBPB, CCT5, SMDT1, FN1, ITGAX, ADA2

Column: CTM2-11-e462-s005.xlsx-Table_S6-Unnamed_7
Caption: macrophages according to the canonical expression markers (Figures 5B, S4A, and S4B, and Table **S6**)  Supporting Information  Click here for additional data file
Genes (1186): MIS18BP1, COTL1, ATP6V1H, ALOX5AP, SH2B3, PTGER4, AKR1B1, OLFML2B, GBP5, IRF1, PBX3, PHF11, PRKAG2, CYBB, PSMB9, MDH1, AREG, CDCP1, TRAFD1, PADI2, ITGAX, ATP6AP1, ZNF655, CTSD, CTSC, QPRT, PLXDC2, RPS3, MNDA, RPLP0, THAP2, PPIF, RPL14, FBP1, SPINT2, RPLP1, CD63, PGD, GAS7, GYPC, IRF7, SQOR, APOE, RPN2, ACSL1, EPSTI1, NUMB, GM2A, SLC7A7, ITGB1, BRI3, RRAGD, NUCLEOLIN, CNP, MGLL, GSN, RPS21, RGCC, HNMT, DSE, RPL23A, RPS12, APOBEC3C, DENND5A, TNFSF12, LRRFIP1, CYTIP, IL1A, ARHGEF40, OAS1, CLIC2, ABCC5, IL1RN, PNPLA8, ERO1A, RMDN3, RPL37, GPX1, RPL31, HLA-DRB5, LIPA, MX1, IFIT2, SEC62, YWHAG, RNF149, HBEGF, KIAA0930, PELI1, NT5C3A, FGL2, LY86, EZR, CHMP5, SPRED1, NPM1, RPS15, CLEC12A, RPS17, CHKA, AQP9, PIK3IP1, PNRC1, HLA-DRA, PSAP, IL17RA, APLP2, CALR, PTPN1, ANP32B, CD14, PLBD1, MEF2A, EIF2B2, RPL21, RGS1, PHLDA1, CCL18, SLC39A8, RPL18, RPL35A, MAF, LTA4H, CSGALNACT2, ZFP36L2, GAPDH, RPS23, COLGALT1, PDK4, NUTF2, CACYBP, HMGB2, ZDHHC20, PRKCB, RPL7, MGST1, IFI6, GPCPD1, FOXN3, EGR2, ENO1, DDX3X, RPS6, MYD88, RPL22, DUSP5, G3BP1, SDC3, RIPK2, GDI2, HES1, AKAP13, LAIR1, CD9, SLC16A10, MTCH2, PARP14, MBD4, S100A10, GUSB, CLEC4E, CLEC4A, AKR1A1, TUBA1B, SLC29A1, RFLNB, RACK1, RB1, EFHD2, ID3, TLR1, PTP4A2, ALCAM, CSF3R, SLC8A1, NAAA, NADK, YWHAH, TMEM50A, APP, LPAR6, PMAIP1, C1QB, CSF2RA, LGALS9, DDX60L, SLC15A4, NFATC2IP, ITGB2, SAMD9L, SP110, BCAT1, MRPL34, IRAK3, RERE, PSME2, HLA-DPA1, NARS1, LYSMD2, PDE4B, GPI, TPT1, TUBA1C, GABARAPL1, RPS29, STAT1, HAVCR2, RCBTB2, TCEAL4, RNF114, PHACTR4, CLEC7A, KCTD12, STX11, SNX10, LARP7, EIF3K, HLA-DQA2, PTEN, RAC1, CXCL10, TMED10, PTPRE, BHLHE41, NFE2L2, ELL2, AP1B1, WSB1, MGST2, EGR1, MX2, CCND3, KLHDC8B, RPL8, SLC1A5, HINT1, GK, MMP2, RPL10A, RPL28, PGK1, SERPINB9, CHCHD10, CNIH1, IRAK1, CD276, TMEM51, PNPLA2, VDR, AKIRIN2, COX6A1, SERPINA1, HSPA1A, MRPL18, ACKR3, CAPG, UBE2J1, S100A8, UCP2, USF2, MYADM, MMD, RGS18, RIGI, LGALS3, AGTPBP1, HYOU1, IDH1, STAB1, CXXC5, NASP, MSR1, RPS13, IFI16, LILRB4, JMY, NBN, SHFL, RYBP, CSTA, DUT, VEGFB, SDHB, IFIT3, PAK1, RSL1D1, CCL4, SLC31A2, RPS14, DTX3L, ATP5MK, PCOLCE2, NIBAN1, DRAP1, SLAMF7, GLIPR1, KCNK6, RPL24, HLA-C, NDEL1, SEC11C, SLC7A8, CYFIP1, HEXA, XAF1, SNX2, NMI, ERP29, TNFSF13B, PLEKHO1, SLC43A2, HAPSTR1, SSB, LHFPL2, RNF213, C2, CHD1, ACP2, PIK3R5, PID1, MAP2K1, FABP5, DDIT4, SMS, HMGB1, EIF1, BCL2L11, CD48, MMP14, WARS1, LYPLAL1, NT5E, TRIM25, IFITM2, JOSD1, CALM1, P4HA1, CHMP1B, SH3BP5, MAFF, PEA15, NIBAN2, RNASE2, COMMD6, RNF130, LAMP2, CTSZ, STAT3, PALD1, HLA-DQB1, CNN2, CCL2, ATP5MF, NR4A3, SPINT1, VSIG4, HNRNPA1, TFEC, S100A9, REEP5, LCP1, CD93, YPEL5, MAP4K4, UBE2R2, IVNS1ABP, ITGAM, CD55, TREM1, LYN, BASP1, SEL1L3, EVI2B, SCIMP, CD44, APOL6, GLUL, SAT1, MMP19, ANPEP, CST3, GNAS, IFITM3, CDC42EP3, TSPO, RPS4X, SIPA1L1, CCL20, FN1, STAT2, BCL2A1, SMCHD1, RTCB, SLC31A1, IGSF6, HCAR3, TALDO1, MARCO, LILRB1, BIN2, FPR2, PPA1, ADAM28, SSH2, CLU, VAT1, ELF1, TRIM22, TPST2, COX20, PIM3, COX6C, GBP2, NFKBIZ, RPL10, ASAH1, NFKBIA, RGS2, CHP1, MAP3K8, AHR, EREG, CITED2, UVRAG, FUCA1, RNF19B, CLEC10A, ABCA1, YWHAZ, SDS, APOBEC3A, RPL5, CHSY1, RNASE1, CCL3, PGAM1, SLFN5, TMEM273, PHC2, TNFSF10, PARP9, HSP90B1, SSBP3, MIDN, RPS2, NDUFB6, FTL, HMGN2, EIF2AK2, ARL5B, CREG1, TSC22D1, PEPD, RPS27, ITPRIP, SERTAD2, NR4A2, TRIM21, NIT2, CKAP4, TPI1, MINK1, STMN1, EIF1AX, RPS28, PSTPIP2, M6PR, TET2, PDIA6, DRAM2, SDF2L1, UGCG, CSTB, APBB1IP, ACP5, TOB2, S100A4, CD4, MPEG1, CYP2S1, GMPR, IL1B, SERPINB1, KDM6B, HEBP2, GTF3C6, NFIL3, TRMT112, TSC22D3, ZC3HAV1, SSBP1, ATP6V0D1, PARP1, EIF4B, PER1, OGFRL1, SMIM30, IRS2, CD99, IER3, CD1E, TIMP1, CLEC5A, SLC11A1, PEBP1, P4HB, DEK, HLA-DOA, DBI, CDKN1A, FGD2, C1orf54, RPS27A, SLC38A6, BBX, SYNGR2, CXCL5, RGS10, SKAP2, ATP6AP2, UBE2D3, MS4A6A, PCK2, EEF2, TMSB10, NRARP, ATP2B1, IFI35, FPR1, MTPN, NLRP3, CYLD, PLEKHA2, CTSA, S100A6, ABHD12, ATP6V1A, GPR34, TMEM176A, LDLR, MFSD1, USP3, CBR1, RPS11, TNFAIP3, PLTP, IFI44, PLD3, RPS27L, SEC14L1, IRF2BP2, MS4A4A, CCL7, VNN2, PHACTR1, SLC25A37, FKBP5, SOS1, MS4A7, NCOA4, KCNAB2, UQCR10, INSIG1, USP18, ADCY3, COMMD3, BIRC3, CALM3, TMEM86A, RPL15, HACD4, VSIR, FCHO2, DUSP4, DECR1, BACH1, HSPA1B, RPL41, PLEKHO2, SCPEP1, CPVL, RPS8, NET1, SCD, H3-3A, SERPINB2, LYZ, SLCO2B1, PNP, STK17B, JARID2, ATP1B3, PIM2, ATP5IF1, RPL6, CD52, SPI1, CTSL, RAB11FIP1, TMEM123, CREBL2, RPS20, CCL3L3, UBASH3B, PLIN2, LPCAT2, PPP1CB, RPL34, MED13L, ATP6V0E1, NDRG1, RPL35, ARLN, DNAJB1, ODC1, RNF144B, BEX4, SLC38A7, SIGLEC10, IFIT1, SCAMP2, YBX3, CD163, SAMD9, CAPN2, CXCR4, ZEB2, RPS6KA3, BZW1, VMP1, RPSA, BHLHE40, TNFAIP2, TAP1, PILRA, GSAP, HMGN1, HCAR2, GRN, EEF1A1, NUCKS1, AKAP9, NAMPT, RABGAP1L, SNX3, CD1C, MGST3, BCL3, TMEM176B, FAU, IL2RG, TENT5A, BCL10, GAL3ST4, CIAO2A, RPL27, SERPINE1, TGM2, PABPC4, JMJD1C, LDHB, ETV3, S100A11, CASP1, CCRL2, LY96, CNDP2, GLS, SPP1, CCL4L2, LEPROT, XBP1, MXD1, CCDC107, RBMX, IRF8, TINF2, HMOX1, ADAR, CD300E, EEF1B2, ROCK1, SEC61G, PLAU, PTPN12, CD82, RASSF3, CD53, GPNMB, TSPAN33, CCR5, ARHGAP26, JAML, PLEK, GSTO1, SYN1, EDNRB, STAMBP, TIPARP, RPS19, RPL32, CARD16, RPS25, ATP6V1F, ALDOA, SRSF3, RAP2B, CLIP1, HPSE, ANGPTL4, PPP1R15A, ELMO1, C1QC, B4GALT1, ZC3H12A, RPL29, TOMM7, GNAI3, PLEKHF2, JPT1, CD69, NDRG2, UBAP1, OASL, NAP1L1, LGMN, MCEMP1, TRIM69, MESD, EAF1, PLAC8, TMEM167A, EIF3E, FCGR2B, JUN, HLA-A, HSP90AA1, OXSR1, GAPT, CPD, LGALS1, RPS7, AP1S2, TIMP2, PSMA4, GSTK1, RUNX3, MAP1LC3B, B4GALT5, COXFA4L3, SELL, GLRX, RPL12, NUS1, SARAF, ISG15, IL10, HSD17B4, PPIA, SERPING1, PMVK, LCP2, SRSF5, DAB2, CD74, FNDC3B, HEXIM1, THBS1, SIGLEC1, CPEB4, BTF3, FAM107B, RPL19, RPS24, ZFP36, SAMSN1, GBP4, ISCU, GRB2, HLA-DPB1, PLP2, GBP1, C1QA, GLMP, ANXA5, RPL13A, ZBTB43, SYAP1, LILRA5, RPL38, PML, OSM, TMCO1, KYNU, MRC1, SERP1, BLOC1S2, S100A12, RPS9, FRMD4B, PECAM1, VCAN, ZBTB10, ERICH1, UBE2D1, C3AR1, ADGRE5, TUG1, DNMT1, RPL39, GNA13, BST2, DIAPH1, GNB4, CEP170, ACSL3, GIMAP4, LGALS2, CPM, SELENOP, SLC2A3, IL18, ST3GAL5, ACADVL, SRRM2, HEXB, RXRA, TAGLN2, TMEM70, RPL7A, MEF2D, BLVRA, SAMHD1, CMTM6, ME2, BTG1, ATP1B1, C9orf72, CCR1, LILRA6, GLA, RPL11, PTGS2, RAB27A, ACOT13, XRN2, RCC2, WAS, C5AR1, SOD1, RPS18, LITAF, LPL, SLC1A3, GPR183, MARCKSL1, SECTM1, PNPT1, CNIH4, HIF1A, NPL, HECA, CHST15, DDX24, NCOR1, IFI27L2, SMDT1, GCA, MBNL1, DUSP6, RPL26, TMSB4X, RPLP2, CXCL3, HMGA1, TKT, BNIP3L, CDC42SE2, RASSF2, CD86, TNFRSF1B, HLA-DMB, IFNGR2, IL13RA1, FCGR3A, HSPB1, ADM, TRIM14, OAS2, HK2, HSP90AB1, BST1, PTGS1, HS3ST1, ERN1, SMAP2, SCCPDH, TM9SF2, SRGN, RPS15A, TPD52L2, PRCP, HCK, HERC5, PLAUR, CTSB, SCP2, PDIA3, NFKB1, ADAMDEC1, DNAJA1, TTYH3, TGFBI, LILRB2, SEC13, CREM, RSAD2, CALM2, LST1, FPR3, TNS1, HAMP, ALDH2, CRELD2, APOL1, AHNAK, NR1H3, ARL6IP5, RPL18A, TLR7, FMNL2, HLA-DMA, AZI2, TREM2, RPS16, TMED3, LY6E, CYP1B1, RPS3A, RPL37A, CXCL8, MEGF9, FYB1, FCN1, PNN, ARF6, RBCK1, MARCKS, MGAT4A, ADORA3, PPT1, ERRFI1, CLTA, LGALS3BP, SP140, ADA2, MCL1, SH3BGRL3, CD68, CEBPD, PPM1K, NUB1, ATP5PF, CXCL1, RASSF5, PSMC2, PSMB8, CYP27A1, HLA-DQA1, EPB41L3, MERTK, MEF2C, SLC25A5, SUCLG2, PSMA3, PTPRC, NRP2, RPS5, RPL9, SLAMF8, CFLAR, LAMP1, RILPL2, DNTTIP2, ADAP2, ATP13A3, ADAM9, CALHM6, REL, DNASE2, GPSM3, NUPR1, CD59, BCAP31, KIDINS220, AOAH, EPB41L2, SLC7A5, NAGK, CRTAP, QSOX1, IFIH1, WTAP, CMPK2, ITM2B, RPL36, H3-3B, FCGR1A, CDKN2D, RPL13, RPL30, PRDX1, SDHD, LMNA, NRIP3, CD302, SPCS2, EIF1B, SLA, GNAQ, RNASE6, C19orf38, PA2G4, SMC4, NAGA, RAC2, MANF, LMO2, FCER1G, CD180, C3, CD81, CTSS, NCF2, ICAM1, CALU, PARP12, ARL4C, ATXN1, CNTRL, METTL9, CPPED1, PRKACB, CSRNP1, ALDH1A1, HLA-DRB1, PXN, PABPC1, EVI2A, ADH5, FLNA, FOSL2, APOC1, CCT5, IL6R, FTH1, MT2A, THBD, LILRB3, SLC38A1, ANXA1, VEGFA, FCGRT, CELF2, RPL4, NOP53, CD36, ANXA4, GSTP1, CTSH, RNF139, ADPRS, NEK6, ANXA2, FRMD4A, DAD1, AXL, PHF20L1, PTMA, UBE2L6, SLC11A2, KMT2E, CD84, HIPK2, TXNIP, MCUB, FGR, DCK, RPL3, SFT2D2, ADGRE2, GNPDA1, SOCS3, EIF3H, MT-ND4L, ATP5MC3, OLFML3, RAB13, LAP3, GPR137B, VASH1, SPATS2L, AIMP2, TLE5, TRIB1, BCL6, IQGAP2, TUBB, IQGAP1, STAT6, RCSD1, STK24, FOXO3, TES, OAS3, IFI44L, SDC2, PTK2B, PRNP, PPP1R15B, CEBPB, HSPA5, SMOX, PLIN3, SCARB2, A2M, NME1, TUBA1A, PMP22, TNFAIP6, ATF5, PKM, ATP5F1B, HNRNPAB, OSBPL1A, HPCAL1, ATP5F1A, AGFG1, COMT, ETF1, TPP1, MAPK6, VOPP1, DPYSL2, NACA, RPL27A, PFKFB3, SMARCA2, VAMP8, ZFP36L1, NCEH1, PCGF5, LDHA, THOC7, DKC1, SLC25A6, CMTM3, EMILIN2, CXCL2, NPC2, GALM, KCTD20, SOD2, SNAI1, RPL23, SHISA5, PRDX3, TLR2, SLC15A3, ETS2, HTRA1, PLA2G7, ACAT1, TMBIM1, FCER1A, BAG1, CAST, MPP1, B2M, GLDN, MAP2K3, TNFRSF10D, RASSF4, GMFG, STOM, PLSCR1

Column: CTM2-11-e462-s003.xlsx-Table_S8-Table_S8_The_differentially_expressed_genes_between_the_3_stromal_cell_subclusters
Caption: cells (RGS5+, PSOTN+, and PDGFRA+ fibroblasts) were further analyzed (Figures 6A, S6, and Table **S8**)  Supporting Information  Click here for additional data file
Genes (877): PDGFD, H3-3B, FLNA, COL15A1, MEF2D, MYL12B, MCAM, MAP3K7CL, GAS1, RGS2, TMEM119, MESD, HNRNPA1, EDNRA, S100A10, CST3, GPC6, CD55, GPNMB, TUBB6, NEURL1B, RPL36, FGFR1, OST4, RCSD1, BMP4, CHD4, LOXL1, PXN, TPM3, ATF3, FBXO32, SDCBP, CYB5A, ILK, ATP2B4, LTBP2, RAC1, PTGIS, UGDH, C11orf96, CFI, OSTC, MYL9, RAI14, FGL2, CXCL12, SH3KBP1, AOC3, FZD1, EBF1, SMIM14, ATRAID, PACS1, IGFBP6, RHOB, FKBP9, PPP3CA, SLC25A3, HSPA1A, CTSL, RRAS, AHNAK, ARPC5, SLC12A2, ITGA1, ANXA5, PIK3R1, TRPC6, ARHGAP1, CYP1B1, OS9, CHN1, UAP1, GFPT2, HSPA1B, VEGFA, ADAMTS4, REEP3, UTRN, PSAP, KCTD12, ENPEP, ID3, F3, PTK2, RABGAP1, TOB1, ANTXR1, TMEM204, ABCA6, RPA2, ARHGDIB, RHOQ, GNG11, SSR3, NDUFB2, WDR1, IL1R1, SELENOP, PDLIM1, TINAGL1, TPPP3, TMBIM1, MRC2, TLN1, JAG1, ALDOA, SLC38A11, ZEB1, NASP, COL18A1, LDHA, TCEAL3, TCF4, CHSY1, COL6A1, DYNLT3, CSNK1E, ADAMTS12, APH1A, JADE1, MARCKS, SLCO3A1, CAV2, NREP, VEGFB, HES1, EZR, SOX13, ZCCHC24, ACTG2, SH3BGRL, COL5A1, RCN3, CPE, PCOLCE, BCL9L, TUBA1B, FN1, SESN1, ARF4, VCL, APOD, GSTM5, NES, TPM1, LIX1L, TOB2, FOSB, VIM, SPON2, SERPINE1, APCDD1, SCARA5, RNF152, HOXB2, UNC5B, PDLIM5, JUNB, MOCS1, FAP, SH3D19, TTC3, PDGFRA, SPEN, LRRFIP1, MYO1B, FRZB, MYH11, CCN1, OLFML2B, KANK2, TOMM20, AEBP1, S100A11, LMOD1, ITGBL1, RSPO3, PDGFRL, PRKG1, CD46, C1orf21, IL33, SPTBN1, NFE2L2, NAP1L1, SSRP1, OMD, NID1, MARCKSL1, PPIB, PEA15, MEIS1, PRNP, AXL, SYTL2, KTN1, CEBPD, CRABP2, TNFRSF12A, NUPR1, RARRES2, ZFHX3, COL10A1, CHMP3, ZEB2, CCDC3, MAN1A2, YBX1, TNS1, ACTN1, ENC1, F2R, APOLD1, SORT1, FTL, ADAMTS1, PI16, ATP5F1E, TRAM1, ING1, GNB1, DPYD, KLHL23, PFN1, ETS1, GAPDH, MYLK, PDE1A, CELF2, APLP2, CTSF, TPM4, THBS1, MLLT6, YWHAZ, COL1A2, CD63, FAM180A, ADAMTS2, HSPB6, ITGB1, IFT25, WEE1, SERPINE2, MITF, PTP4A3, PABPC1, CAB39L, ANKRD10, ADAM12, LTBP1, TMBIM6, TAX1BP1, TIMP2, CHST2, CLDN11, FBLN5, CALM2, MAN1A1, ANXA1, KLF6, ANP32A, TPST1, FSTL1, DSTN, SEMA3C, ITM2C, CCN2, ITGA7, MYLIP, STOM, CKAP4, IGFBP7, BASP1, NPC2, GREM1, SERTAD1, TMEM176A, PLSCR4, RTN4, FOXO1, CYTH3, PCF11, SULF1, SSR2, SMIM31, CSTB, YPEL5, PDGFA, IER3, EDIL3, MAP1B, NFIX, PLPP3, SET, MFGE8, COL6A2, ISLR, CCDC102B, ASPN, S100A16, RGCC, DEK, SVEP1, PLAGL1, TAGLN, CDKN1A, FBLIM1, SVIL, PDE3A, HCFC1R1, CAV1, NUCB2, RUNX1T1, MYH10, CALM1, RNF7, RASD1, DPYSL3, ATP5F1A, KIAA0040, CBLB, PTPRG, ARL6IP5, ZFP36, OGN, MFAP4, ARHGAP21, MPRIP, ANGPT2, CRTC3, MAF, NFASC, ARHGEF12, ZFP36L2, ROCK1, UBB, MAGED2, PDGFC, HTRA1, RBBP6, EFHD1, PCBP1, MLXIP, CLMN, VMP1, ITM2A, FAT1, FLRT2, AMOTL2, ECE1, MTHFD2, SLIT3, SPON1, KLF4, PLXDC1, CDC5L, C3, COLEC12, APOL1, ITGA11, CLU, TMED10, CNN2, ATF4, ARPC2, ZNF106, NAMPT, BBX, ADGRF5, ADAM33, ARPC1B, B4GALT1, MICAL2, UACA, FGF7, COL5A3, CTSK, S1PR3, ZYX, SPARC, TFPI, BNC2, NFE2L1, CITED2, ANGPTL1, COL4A1, B3GNT2, CPM, PDLIM3, CSRP2, MXRA5, FOS, CDC42EP4, H2AZ1, PARVA, CRIP2, CLMP, NUCLEOLIN, SMC6, NIBAN2, CSPG4, LUM, SFRP2, PODN, GJC1, FILIP1L, SOD2, LAMA4, ABLIM1, HAPSTR1, TMEM47, C1orf198, OLFML2A, TPP1, HAND2, ID4, RAP2A, COL3A1, ANGPTL2, CDH6, ERRFI1, MFAP5, PAG1, VEZF1, ANXA2, SLC1A5, NNMT, PXDC1, IGFBP4, LIMA1, LGALS3BP, MAP4, LOX, MIDN, NR2F1, NTRK2, ACKR3, COX7A2, COL14A1, KCNMB1, BICC1, AKT3, CREB3L1, MEF2C, PMEPA1, TBC1D1, IER5, SMIM3, CD34, KDSR, MYO1D, RGS5, PRKAR1A, FKBP14, HEG1, EPS8, KIF5B, SERPINA3, NTM, UCHL1, HEXB, BTG1, ACTB, CLIC1, ANK2, LGALS3, BNIP3L, RASAL2, STK17B, NDRG1, CLIC4, LPP, CHRDL1, TRIO, IL32, CD151, GJA1, OLFML1, PTEN, ARRDC3, ELN, LMCD1, PPP1R15A, MYL6, TUBA1A, ADD3, PTMA, NUDT4, LRRC17, TMT1A, CRIM1, ARL4C, TMEM176B, ACTR2, SDC2, DPYSL2, SFRP4, SYF2, CCDC71L, LAMP5, ARPC1A, CD99, ZMIZ1, WSB1, TGFBI, EIF4G2, ANO1, NEGR1, ACTG1, ZBTB38, HDLBP, SRPX, FIBIN, TJP1, SEPTIN7, RRBP1, VGLL3, LASP1, COL12A1, HSP90AB1, ROCK2, LBH, NR4A1, SFRP1, C1R, GLIS2, HIPK2, GFRA1, RAB13, NIBAN1, P4HA1, RAB11B, NRK, BRD2, PLOD1, MPZL1, EPB41L2, GSN, ARID5B, ABI3BP, LAMC1, HTRA3, KLF9, SLC25A6, GLUL, ENTPD1, FILIP1, NFIB, ATP1B3, MEST, LAMA5, C7, PAMR1, CLEC11A, FHL2, VCAN, HIP1, IFI6, ACTA2, POSTN, GABARAPL1, TCF21, SNX9, ADAMTS18, CDC42EP1, PKM, DCAF7, FBN1, CFD, ASAH1, HBEGF, MYC, FGF1, MYL12A, C1S, PLOD2, KIAA0930, FCGRT, MMP11, MT2A, FBLN2, BST2, PLPP1, TGFBR3, MMP14, KIRREL1, DSE, HEYL, CBX6, PPDPF, MGP, NR2F2, IL6ST, LEPR, COXFA4, CSRP1, GPX8, PRSS23, ARLN, H3-3A, CD9, CAVIN1, CCL2, SH3PXD2B, ITGB5, PMP22, PROS1, PAM, PPP1R12A, GUCY1B1, OAF, UBA2, LAMB1, PICALM, HIGD1B, COPZ2, PCSK5, CFH, ARHGEF7, SERPINF1, COL5A2, LAMA2, YWHAB, SMARCA2, NFKBIA, ADH1B, IRAG1, GSTM3, SEMA5A, CAPZB, SSPN, OLFML3, C1orf54, LRRFIP2, USP53, S100A6, HSPG2, GNAS, TPM2, RPLP1, LOXL2, TBX2, RAB8B, INHBA, PDGFRB, ERGIC1, GUCY1A2, PACSIN2, FOXO3, CCDC80, PDK4, SLC25A5, C1QTNF1, IGFBP5, SERPING1, ID1, TSHZ2, TGFBR2, NFKBIZ, LHFPL6, CTSB, FBLN1, MEDAG, DYNC1LI2, CRYAB, ADGRA2, MMP19, SPRY1, EHD2, CFL1, THBS2, GLIPR1, PPIA, PDPN, GOLM1, CD302, TNC, EPB41L1, TLE1, LDHB, DKK3, CALD1, PPIC, ABCA8, SUMO3, FAM13A, RSU1, PARM1, SMOC2, CTSH, TMEM43, COL6A3, MSRB3, SH3BGRL3, CHIC2, SNED1, CLEC2B, MAPRE2, CPXM1, PIM1, BGN, NCK2, MID1, NFIA, VAT1, PALLD, ATP6V0E1, PLEKHA5, CREG1, TACC1, CDH11, TMEM45A, H1-0, PNRC2, GSTO1, PXDN, SERPINH1, PLS3, GPC3, TUBB, QSOX1, STEAP1, P4HA2, GUCY1A1, DCN, TMEM98, YAP1, SPARCL1, THY1, LRRC32, CAMK2N1, CYGB, ABL2, LGALS1, LRP1, PEAK1, EPAS1, ITGAV, PLCE1, NDRG2, TGFB3, FOXC2, SLC44A1, RAPGEF2, SEC61G, CILP, SAMHD1, SCPEP1, H2AJ, PPP1R12B, DAB2, GAS7, MDK, ID2, SLIT2, INPP4B, ADCY3, NDUFS5, PLTP, ATP5MC2, MYH9, P4HB, ABI2, GLT8D2, HOPX, SAT1, FMOD, DPT, PRDX4, ZBTB7A, ARID1A, CTHRC1, VASP, SYNPO, TXNIP, CDH13, COL16A1, B2M, TMSB10, PHLDA1, DDIT4, SH3PXD2A, DUSP1, RBPMS, JAK1, PLXDC2, CACNA1H, TIMP1, FNDC1, IGF1, PBX1, GASK1B, NOTCH3, GXYLT2, GEM, CAMTA1, TMSB4X, COXFA4L2, TCEAL4, COL1A1, RCAN2, PRRG3, CYBRD1, COL8A1, SPART, HSPB1, TSC22D3, SH3BP5, HSP90AA1, MXRA7, ITIH5, RBM3, SPRY4, BCL6, ATP2A2, ENAH, BAG3, SGCD, ATP5F1B, CBX4, ASAP1, CALU, SLC19A2, RND3, FTH1, CCN5, NPTN, MXRA8, CYSTM1, MMP2, ZNF503, CTSC, PGRMC2, RHOBTB3, ACTN4, STAT2, MOB1A, RPS27L, SGK1, PID1, S100A13, MT1X, PRELP, MSN, EFEMP1, ALDH2, TENT5A, CCNL1, HNRNPA3, DLC1, SUGCT, ANP32B, ARHGEF17, HEXIM1, SERF2, EMP1, COL4A2, A2M, CAP1, NBL1, PDLIM7, FKBP5, MT1E, IGSF10, TRAK1, FRMD6, ZFAND5, SYNE2, KLF2, OAZ2, GLIPR2, LSAMP, ACTR3, ADAMTSL4
